Paper: PMC7049217
Source: Rummagene, which extracts columns of genes from supplementary tables. Genes are given as human symbols even where the study used another organism, and not in the table's order.

Column: 12896_2020_609_MOESM1_ESM.xlsx-Sheet1-ID
Caption: In total, **1**  Additional file 1. List of the strains isolated from bagasse including a detailed description of isolation conditions and homology of rRNA sequences
Genes (25): ABCA4, CA4, CERKL, CRB1, EYS, FAM161A, FSCN2, IMPDH1, MERTK, NR2E3, NRL, OFD1, PDCD2, PRCD, PRPF3, PRPF31, PRPF8, RHO, RP1, RPE65, RPGR, SEMA4A, SNRNP200, TOPORS, TULP1

Column: 12896_2020_609_MOESM1_ESM.xlsx-Sheet1-ID_1
Caption: In total, **1**  Additional file 1. List of the strains isolated from bagasse including a detailed description of isolation conditions and homology of rRNA sequences
Genes (41): AGBL5, AHR, ARHGEF18, ARL3, ARL6, BBS2, BEST1, CDHR1, CFAP418, CLRN1, CNGA1, CNGB1, DCUN1D1, DHDDS, DHX38, GUCA1B, HGSNAT, HK1, IDH3B, IFT140, IFT172, IFT43, IMPG2, KIAA1549, KIZ, MAK, NEK2, PCARE, PDE6A, PDE6B, PDE6G, POMGNT1, PROM1, PRPF4, PRPF6, RDH12, REEP6, RGR, SAG, TTC8, ZNF408

Column: 12896_2020_609_MOESM1_ESM.xlsx-Sheet1-ID_2
Caption: In total, **1**  Additional file 1. List of the strains isolated from bagasse including a detailed description of isolation conditions and homology of rRNA sequences
Genes (10): CC2D2A, HKDC1, IDH3A, IMPG1, KIF3B, RAX2, RP1L1, SAG, SPATA7, VWA8
